Paper: PMC7598770
Source: Rummagene, which extracts columns of genes from supplementary tables. Genes are given as human symbols even where the study used another organism, and not in the table's order.

Column: main.nxml--Unnamed_7
Caption: RORSSKSISCSDESSECHTNTXGBUTVTVAWAWVWIWY
Genes (10): UBN1, STS, SI, COX5A, WHRN, DKK1, CASP4, CALR, C4B, ERMAP
